Paper: PMC7781608
Gene lists read by software from the paper's tables and supplementary files (Rummagene). Names were converted to human gene symbols, whatever the organism studied; row order is not kept.

Column: KVIR_12_1845040.nxml--Genes
Caption: (GAPDH) gene. The specific primers for qRT-PCR used in our study are listed in **Table 1**  Primer informationCSFV-NS5BGRP78ATF4CHOPATG5ATG12Beclin1IFN-γTNF-αGAPDH
Genes (6): DDIT3 HSPA5 GAPDH ATF4 ATG12 ATG5
